Paper: PMC9773133
Source: Rummagene, which extracts columns of genes from supplementary tables. Genes are given as human symbols even where the study used another organism, and not in the table's order.

Column: DataSheet_1.pdf-0-ABL1
Caption: For documentation of mutations, the entire coding sequences of 58 leukemia driver genes ( **Table S1**)  Click here for additional data file
Genes (11): KDM6A, BCORL1, KMT2A, KIT, ASXL1, BCOR, KRAS, NF1, MPL, ANKRD26, ATRX

Column: DataSheet_1.pdf-0-BRAF
Caption: For documentation of mutations, the entire coding sequences of 58 leukemia driver genes ( **Table S1**)  Click here for additional data file
Genes (11): PHF6, CDKN2A, PDGFRA, CALR, PPM1D, NPM1, CBL, CBLB, PIGA, CBLC, NRAS

Column: DataSheet_1.pdf-0-CEBPA
Caption: For documentation of mutations, the entire coding sequences of 58 leukemia driver genes ( **Table S1**)  Click here for additional data file
Genes (11): CSF3R, RAD21, DNMT3A, SF3B1, PTEN, CUX1, PTPN11, RUNX1, DDX41, SETBP1, ETNK1

Column: DataSheet_1.pdf-0-ETV6
Caption: For documentation of mutations, the entire coding sequences of 58 leukemia driver genes ( **Table S1**)  Click here for additional data file
Genes (11): FLT3, GNAS, STAG2, SMC1A, TET2, STAG1, SRSF2, SMC3, EZH2, GATA2, GATA1

Column: DataSheet_1.pdf-0-HRAS
Caption: For documentation of mutations, the entire coding sequences of 58 leukemia driver genes ( **Table S1**)  Click here for additional data file
Genes (9): ZRSR2, U2AF1, TP53, IKZF1, WT1, JAK3, IDH2, IDH1, JAK2
